Source: Rummagene, which extracts columns of genes from supplementary tables. Genes are given as human symbols even where the study used another organism, and not in the table's order.

Genes (5): MBTPS1, SOAT1, SMPD1, HMGCR, FDPS
Column: jcav13p1745.nxml--Targets

Paper: PMC8990433
